Paper: PMC9205149
Gene lists read by software from the paper's tables and supplementary files (Rummagene). Names were converted to human gene symbols, whatever the organism studied; row order is not kept.

Column: 41598_2022_Article_14004.nxml--Unnamed_0
Caption: findings for TLR1, TLR2, TLR4, TLR7, and TLR9 of LNs are shown in Table **5**  Toll-like receptor (TLR) immunostaining results in lymph node (LN) biopsies from patients with adult-onset Still’ disease (AOSD) and other similar conditionsTLR1TLR2TLR4TLR7TLR9
Genes (5): TLR1, TLR2, TLR4, TLR7, TLR9

Column: 41598_2022_14004_MOESM1_ESM.docx-1-Immunohistochemical_stain
Caption: AOSD vs. HC, and active vs. inactive AOSD were compared using Venn diagrams (Table **S1**)  Supplementary Information
Genes (9): CD4, CD68, CD8A, CXCL10, CXCL11, CXCL12, CXCL9, CXCR3, CXCR4
